Gene lists read by software from the paper's tables and supplementary files (Rummagene). Names were converted to human gene symbols, whatever the organism studied; row order is not kept.

Genes (14): RAP2C, NONO, FAM168A, MBNL3, DHDH, OGT, KALRN, USP47, GDPD5, NOX4, VANGL1, IGSF11, ANO6, DOCK11
Column: 253_2023_12814_MOESM2_ESM.xlsx-Supp_Table_7-Unnamed_5
Caption: phenotypic data was transformed using a Box-Cox normal transformation for subsequent analysis (Supplementary Table **S2**)  Supplementary file2 (XLSX 132 KB)

Genes (5): PDGFA, KCNIP1, AMIGO2, BOP1, NTS
Column: 253_2023_12814_MOESM2_ESM.xlsx-Supp_Table_9-Unnamed_8
Caption: phenotypic data was transformed using a Box-Cox normal transformation for subsequent analysis (Supplementary Table **S2**)  Supplementary file2 (XLSX 132 KB)

Genes (7): NTS, GDPD5, RAP2C, DOCK11, BOP1, DHDH, KCNIP1
Column: 253_2023_12814_MOESM2_ESM.xlsx-Supp_Table_10-Unnamed_1
Caption: phenotypic data was transformed using a Box-Cox normal transformation for subsequent analysis (Supplementary Table **S2**)  Supplementary file2 (XLSX 132 KB)

Genes (107): IL18RAP, CEP68, HMGA2, DNAJA2, HELZ, MAP4K4, EPHB3, SEC61A1, AKAP8L, MYLK4, PCNX2, SLC9A4, RPAP2, BCL2, CDKL5, SH3KBP1, GPR137B, INSRR, HSF1, RTN4R, IL18R1, XYLT1, ADGRL4, LONP2, NBR1, HS1BP3, CDH13, AHI1, CUX1, PDK2, CRABP2, GCLM, PTPN20, ABCD3, INS, BCAS3, FTO, TET2, CTPS1, MMAB, POU1F1, MAPK8, NALCN, DDX59, PROKR1, ST3GAL3, EIF1AX, ABCA4, PHKB, NECTIN1, TLCD4, CAMSAP2, SLC25A24, GRM8, SACK1H, SAMD14, MKLN1, MAP7, MTHFD1L, UBE2H, BET1, MCU, GLT8D1, CYP2R1, GPR55, EHBP1, MEGF11, FOXN4, ZSWIM5, MVK, DYNC1I1, PDE3B, SLC44A3, FH, SRGAP1, CRIM1, SLC35F3, TMEM177, TBC1D1, TH, PSMA1, GATM, ANKRD16, RAB11A, LSM11, GALNT2, TAF5L, WRNIP1, COPS9, NAXD, E2F6, PBRM1, CD200R1, KIAA1549L, AAGAB, ZDHHC18, TARBP1, DCAF1, VWA8, CCDC18, DNASE2B, CAPZB, SIAH1, NRCAM, TRAPPC9, PPP1R14C, NTPCR
Column: 253_2023_12814_MOESM2_ESM.xlsx-Supp_Table_15-Unnamed_5
Caption: phenotypic data was transformed using a Box-Cox normal transformation for subsequent analysis (Supplementary Table **S2**)  Supplementary file2 (XLSX 132 KB)

Paper: PMC10656342
